Source: Rummagene, which extracts columns of genes from supplementary tables. Genes are given as human symbols even where the study used another organism, and not in the table's order.

Genes (6): C3, C4A, CD46, CFB, CFH, CFI
Column: CNCS-3-008.nxml--Mutation
Caption: as well as testing for functional and quantitative enzyme deficiencies in the complement system (**Table 2**)  Complement pathway proteins involved in the pathogenesis of TMACFHCD46CFIC3CFBC4C1C1 autoantibody

Paper: PMC5438012
